Source: Rummagene, which extracts columns of genes from supplementary tables. Genes are given as human symbols even where the study used another organism, and not in the table's order.

Genes (26): CIT PAGE4 STAC SRD5A2 BMPER RIC3 VXN ADRA1D ANO4 GSTM5 RSPO2 RBFOX3 PTN HIF3A HELLS B3GALT2 PPARGC1A FXYD1 RNF112 PROK1 NTF3 NDP SMOC1 COL4A6 LGR6 LDB3
Column: ol-19-03-1815.nxml--Unnamed_0
Caption: total of 30 DEGs were identified to be significant in all of these comparisons (**Table II**)  The differential expression of citron kinase mRNA in the Cancer Genome Atlas mRNA expression profiles (PRAD_2015_02_24)Gene nameCITSTACHELLSRIC3C8orf46PTNNTF3PAGE4BMPERRSPO2FXYD1RNF112PROK1C20orf200ANO4GSTM5B3GALT2ADRA1DNDPHIF3ASMOC1LDB3LOC572558PPARGC1AHRNBP3SRD5A2COL4A6LGR6

Paper: PMC7038927
